Paper: PMC10266953
Gene lists read by software from the paper's tables and supplementary files (Rummagene). Names were converted to human gene symbols, whatever the organism studied; row order is not kept.

Column: Table2.XLSX-Sheet1-id
Caption: Click here for additional data file
Genes (695): GALNT14, TAFA2, TNC, SERPINH1, FBXO5, CCDC110, SOX4, CD163, PLCXD3, NPY1R, FSTL5, CENPF, SULT4A1, FCGBP, TMEM235, PAK3, BSN, IQSEC3, CNDP1, RBFOX3, RXFP1, GRIN3A, ELFN2, CELF3, ZFR2, EMILIN1, PEX5L, CFI, HSPG2, KIRREL3, STXBP6, WIF1, CRY2, SLC6A15, NEFM, GABRB3, DRD1, WFDC1, EGFR, CAMKV, GAL3ST1, JAKMIP3, CDK1, CDCA8, TMT1B, NUF2, C1S, GRIN1, RASGEF1C, DOC2A, LMNB1, XKR4, CHRM1, TMEM121B, APLP1, NRSN1, NPTX2, GABRA5, MELK, RGS7BP, HJURP, KRT222, KCTD16, CDKN2C, PLEKHA4, ACTL6B, CCDC80, ZNF365, RBP4, IL7, NCAPG, PCLAF, SPHKAP, MOBP, PPP2R2C, MEOX2, MAST3, CPXM1, SHTN1, DLG2, KIF17, OPALIN, NMB, TSPYL5, SH3GL2, RAPGEF4, NECAB2, RERGL, ARPP21, CPLX2, PTPRR, KIF4A, MAGEE1, GABRB2, VSTM2L, C7orf57, TUNAR, TNNT1, TGFB1I1, LPL, DLGAP2, SYT5, ATP2B3, P2RX5, SRCIN1, TOP2A, SPOCD1, ASPM, PACSIN1, WWTR1, C1R, SYT16, VMP1, SVOP, ERC2, SOWAHA, NALF1, HOXD10, KCNAB2, NUAK1, SHISAL1, IBSP, RTBDN, TTC9B, HCN1, OPCML, NECAB1, POSTN, EPOP, DIRAS2, SHISA7, EMX1, RAB11FIP4, TCEAL2, NAPB, VIP, HAPLN2, DDN, PSMB8, GABRA1, PPFIA2, DEPDC1B, TAGLN2, FA2H, HOXA10, SLITRK4, ELOVL4, TTK, HTR2A, TP53, HS3ST2, CRYM, STYK1, CPEB3, CHN1, SYNGR3, MAL2, GABBR2, FNDC9, EPCAM, IGFBP3, STXBP1, FN1, CDH12, LDB3, ERCC6L, FLNA, RPH3A, BUB1B, CDKL2, SLC5A11, EN1, IRX3, CELF4, CD151, ANKS1B, BCL2L12, GJB6, FKBP5, PTGDS, DNM3, TCIM, KCNJ4, CREG2, PCLO, MCM5, ANGPT2, TESPA1, UNC5A, CARNS1, SMPX, CLEC2L, S100A6, CPLX1, EPB41L3, GAD1, YJEFN3, GOT1, CEBPD, RAD51AP1, CDCA7L, IPCEF1, TMEM125, CES4A, LGI1, CA11, SLC6A17, UNC13C, ANXA1, LINGO2, WSCD2, GAS2L3, TUBB4A, SYNPR, TPPP, DNAJC6, GPR83, COL4A1, GRIN2A, NALCN, SERPINA3, RTN4R, RAB3GAP2, MYRF, MDK, CD44, ID3, ITPKA, FGF13, CD99, RYR2, RNASE6, LRTM2, COL4A2, AK5, SH3GL3, REPS2, DACH2, GABRG2, ELAVL2, DLGAP5, TENT5A, OLFM3, SLC8A2, GABRG1, ADCY1, SPOCK1, CCK, STX1A, LFNG, RIPPLY2, CKAP2L, PAK5, GRM1, SNAP91, CDH9, CDK5R2, FKBP10, MAP7D2, SLC7A14, CLCA4, DMTN, ASIC2, RUNDC3A, COL3A1, ST8SIA3, SCN2A, LHX6, FOXM1, UBE2QL1, LY6H, TMEM130, SOSTDC1, HMCN1, TAC1, DOCK3, CRHBP, CBLN4, ARFGEF3, COL1A1, GRM3, SNCB, ADAM11, NID1, TAFA1, MYBL2, MTHFD2, PDPN, ATL1, GPX8, BDNF, CACNA1B, CBLN2, MAST1, SCN3B, RALYL, KCNV1, RTN1, KLHL32, PPP1R16B, KIF20A, CHI3L2, RHBDL1, PBK, PPP4R4, RIMS3, GABRB1, LRFN5, SLC7A10, CRH, ZIC1, TACC3, CELF5, HOXA1, SYT1, CUX2, CACNA2D1, SV2B, CNTN4, PTX3, TMEFF2, EFNA3, CYFIP2, PDE2A, LOX, EZH2, E2F8, PLAU, ANXA2, PSD, CA3, KCNQ5, ST18, C1QA, TGFBI, ICAM5, CCDC85A, GREM1, PDZD4, PCOLCE, GLS2, PPP1R14A, SHANK2, MRAP2, SOX11, ZNF488, SLC1A6, FOSB, TENM2, SNCA, ABCC8, AMPH, TIMP1, CKS2, RAB3C, ATP8A2, CLIC1, THEMIS, UGT8, CNTN2, HMGCLL1, DNM1, HAUS8, PCDH7, ENTREP2, CAMK2A, SLC30A3, CDC20, HLF, TMEM132D, SCN2B, CYP4X1, ELN, VSNL1, SNCG, CACNA2D3, CENPE, LRRC7, CNGA3, COL1A2, GPR62, WNT10B, MCHR2, ZCCHC12, ANK3, KLHDC8A, GBP2, ZNF385B, PHYHIP, PTPRT, PRKCZ, BOK, FEZF2, TNFRSF12A, CNTNAP2, MYT1L, NEFL, C1orf115, ZMAT4, RAB3A, UNC5D, FBXL15, PLK2, PIMREG, GOLGA7B, EEF1A2, RPRML, H4C11, SLC35F3, CLEC5A, HS6ST3, DOK6, L1CAM, ERICH3, PLEKHH1, NPTXR, NRG3, SLITRK1, HTR2C, CDK4, EPCIP, WEE1, PDE1A, SMIM43, PPM1H, GDA, CALB1, EPHB6, FBXL16, TAGLN3, RGS4, ASPA, SELE, DLGAP3, NIBAN1, EIF4EBP1, SLC4A2, SSTR1, RIMS1, NUSAP1, ANKRD34A, CLSTN2, RASAL1, BTBD8, C1QB, UHRF1, LTF, CHI3L1, CEP55, CDH13, RSPO2, LMO3, ZNF536, NELL1, ERMN, AKAP5, SERPINI1, S100A10, PRR18, GRM5, SERTM1, PRKCG, RUNDC3B, TMEM71, KIFC1, NDC80, CHD5, CAMSAP3, NAV3, RIMS2, RRM2, RGS7, RAB40B, SYN1, FUT9, NKAIN2, NEUROD6, CDC45, PAIP2B, MAP7, KCNK12, CALY, GNG3, RASGEF1A, PTPN20, KCNJ3, NPTX1, PDYN, ZDHHC11, CABP1, RAP1GAP2, FZD7, CPVL, TBR1, KCTD4, PPP1R1A, NPY, SLC60A1, KCNJ6, ENPP2, BEX2, KCNAB1, HOXA7, CSRP2, EXTL1, STMN2, PCSK2, RASGRF2, TLR2, CENPK, PHACTR3, INA, LRFN2, YPEL4, MAG, RGS1, PWWP3B, C11orf87, CDH18, SLC24A2, SST, TMEM200A, CACNG3, CNTN3, PCP4L1, CAP2, NGEF, PNMA8B, SDR16C5, CLEC4G, GNAL, HAS2, TLCD4, SOX10, GFRA2, SLC12A5, NWD2, PAK1, RBM11, RELN, HSPB3, C3orf80, SEC14L5, KCNH3, STMN4, CALN1, SYT13, DPP10, HS3ST4, ATP8A1, FOXD1, RAPGEF5, NCAPH, TF, CAMK2B, SYP, KIF18A, VSIG4, NRXN3, MS4A4A, IL1RAPL1, HHIP, NEGR1, SYT4, HLA-DRA, ETNPPL, GPR17, ATP2B2, NSG2, RIMBP2, GPR22, ANO3, IGF2BP3, ATP6V1G2, OGDHL, SHOX2, PPP4C, HOOK1, STX1B, EDIL3, KCNA4, KIAA0513, PROS1, S100A11, SRRM4, TRHDE, SPSB4, GDF15, PLLP, C1QTNF4, SLITRK5, NAP1L2, CHGA, CPNE6, AEBP1, OLFM1, HPCA, HOXA5, EN2, NCDN, KCNK1, JPH3, FREM3, SLC32A1, NRGN, CACNA1E, SLC17A7, RTN4RL2, SGIP1, GPR37, MBP, TPX2, GLT1D1, SPOCK3, BRINP1, HSPA12A, GABRD, MATK, S1PR5, CRISPLD1, VIPR1, GALNT17, EMP3, RTN4RL1, YBX3, MOG, BEX5, NEFH, DYNC1I1, KCNJ9, FRRS1L, SLC17A6, PLP2, KIAA0319, ABCC3, CDK5R1, MAK, ADAMTS19, ALDH16A1, HPCAL4, GALR1, FRMPD4, PLA2G2A, SNAP25, PTPN5, CYP46A1, CA10, DUSP2, NTSR2, SUSD5, LGI3, PRKCB, RBFOX1, DTL, PITPNM3, TMEM151A, TIMP4, PCDHGA8, GABRA2, B3GALT2, GRM2, STXBP5, GALNTL5, IGFBP2, PPP1R1B, VSTM2A, IQGAP2, SYN2, PNMA6A, PCDHB11, SAMD12, JAKMIP1, VEGFA, ARHGDIG, OR2L13, PALM2AKAP2, F2R, GBP1, HHATL, NES, SERPINE1, CHGB, STUM, MICU3, ATOH7, COL8A1, SKA1, FXYD7, COL26A1, RCAN2, KIF14, KIF21B, PAK6, RAPGEFL1, MAL

Column: Table1.XLSX-drug_targets-HTR2A
Caption: Click here for additional data file
Genes (261): APOA4, ADORA3, CXCR3, CSNK2A1, ALDH1A1, DRD3, CYP4F2, CASP8, UBA52, DCAF8, SHANK2, UGT1A7, CYP2D6, CHRM5, CHRM1, CNR2, CREM, LOX, AR, ADRA1B, CAT, SLC18A2, PPP2CA, BCL2, TEX261, HTR7, GRM2, ABCB1, KCNN2, HTR5A, RELA, NTRK2, POR, NREP, CRH, TNF, PRNP, OPRL1, SLC6A3, ARG1, SLC22A1, SLC18A3, BHMT, MAOA, AVPR1A, CHRNA7, ADRA2C, OPRM1, RIPK3, KCNH2, GRIN2B, SREBF1, HSF1, WIPI1, HRH1, GLS2, DRD5, CLK1, BRD4, SLC6A2, HSD17B3, MAPK14, HMGCS1, ADRA2B, INHBE, CHRM3, HTR3A, CES1, CYP3A4, SETD7, FNDC4, DPP4, GSTP1, HSPA8, EPHX1, UGT1A1, RORA, HRH3, SLC6A6, GOT2, MGLL, SERPINI1, GRB14, ACE, MAPK1, MAOB, NUPR1, AHR, PLIN5, CDK4, SLC2A3, UGT1A4, TACR2, DEPP1, NR2F2, HSD11B1, ACHE, HTR2C, NPY5R, AP2M1, CHAT, ERP29, PDGFRB, TLR9, KCNH1, PC, SIGMAR1, HRH2, S1PR2, ADRB2, MAPK10, TERT, PIM1, GDPD3, RAC1, IL1B, P2RX7, BCL2A1, ALB, APP, GRM1, MTNR1A, EIF4B, KDM1A, HTR4, ST13, RBL2, SLC22A2, PNMT, CDKN2C, ALOX5, PARP1, LSS, CHRM2, DUSP3, FMO3, CASP7, HTR2B, UGT2A1, CYP2C19, CACNA1B, METAP2, KCNK2, CHRNA4, CA6, ABCG2, CES2, CPPED1, IL33, MLX, ESR1, SERPINA3, SCN9A, HTR1A, TAGLN, MAPK3, BDNF, SCN2A, CHRM4, GPR35, NR2E3, FMO1, HTR6, HPN, RET, DRD1, SLC22A3, HDAC5, STMN1, CYP2B6, APOBEC3A, OAF, DRD2, MRPS18B, HRH4, FDFT1, TAAR1, SLC6A4, OPRK1, DNMT1, CACNA1H, POMC, MACROH2A1, AADAT, DNAJC5, ACE2, CYP19A1, TIMM10B, CASP9, AVPR2, MIF, NOS3, ADRB1, HMGB2, PECR, CYP1A2, APOBEC3G, ADRA1D, SCD, FYN, GRIN1, NR0B2, EGFR, PRKCB, THRB, GAP43, CASR, HTR1B, ORM2, HMBS, PTK2, IFNAR1, KIF11, SLC47A1, HTR1E, NOS1, UTS2R, FABP1, SREBF2, CMTM6, LTA4H, GALR3, CYBB, CALM1, PLIN1, MTNR1B, OXTR, HTR1D, TAC1, ADRA2A, ADRA1A, NR1H3, MAPK9, NOS2, PRKCG, CNR1, MANBA, MRGPRX1, DRD4, FOS, SH3GL3, MC5R, SCN5A, PRCP, GCKR, CASP3, ASAH1, HTR1F, CREB1, ASNS, PLCG1, PRKCE, SRD5A1, BCHE, PLA2G1B, HAL, IL10, STBD1, TMPRSS2, MSMO1, MALT1

Column: Table3.XLSX-GBM_genes-SLC30A3
Caption: Click here for additional data file
Genes (559): YBX3, HS6ST3, GJB6, UNC5D, SLC32A1, SYT4, PPP1R16B, DIRAS2, ERICH3, CAP2, EMP3, CSRP2, MDK, VEGFA, PPP2R2C, GDF15, GRM5, TAFA2, GDA, PCSK2, CHN1, FLNA, MEOX2, NECAB2, FKBP5, HS3ST4, INA, CACNA1E, ADAM11, LFNG, SLC8A2, GAD1, BDNF, NPTX2, KIF17, GABRB3, VSTM2A, NEFL, CRYM, TMEM200A, MICU3, COL26A1, GLS2, RBFOX3, SOSTDC1, HTR2A, GABRB1, RHBDL1, KIRREL3, COL4A1, GOLGA7B, EPCIP, GPR83, MCHR2, RBM11, CA10, WWTR1, SUSD5, GABRD, C1QTNF4, FXYD7, CAMK2B, FBXL15, SYT1, RALYL, LRFN5, BSN, CLEC5A, CPLX2, PHYHIP, UNC5A, SNCA, FN1, SYT13, DNM1, RIPPLY2, DPP10, TMT1B, IQGAP2, RASGRF2, XKR4, CRY2, CBLN2, PPP4C, RPRML, S100A10, CHD5, GFRA2, H4C11, EN2, SLITRK4, NRXN3, IPCEF1, MAL2, RBFOX1, ST8SIA3, PRKCZ, GRIN2A, TLCD4, LMO3, TP53, ADCY1, LPL, NPTX1, BTBD8, NES, CES4A, CCDC80, FBXL16, RPH3A, SOWAHA, SLITRK1, PLEKHA4, FOSB, ID3, GALNT14, LTF, RIMBP2, NELL1, KLHDC8A, OR2L13, GNG3, RSPO2, PCDH7, P2RX5, TMEM151A, STXBP1, TMEM121B, CLEC2L, PEX5L, STX1A, HOOK1, MCM5, HCN1, FREM3, COL8A1, EMX1, SULT4A1, NAP1L2, TCEAL2, TAGLN2, PAK6, CDH12, SDR16C5, DOCK3, COL1A2, LHX6, PALM2AKAP2, HOXD10, SLC7A14, HPCA, TAC1, ATOH7, SLC35F3, HAS2, PAK3, RAPGEFL1, DOC2A, TBR1, GALNTL5, PWWP3B, STXBP5, PTPRT, KCNA4, SLC1A6, SNAP25, SPHKAP, KCNAB2, NPY, ANXA1, CD99, CHRM1, KCNJ9, MBP, ATP6V1G2, HSPG2, C1orf115, DYNC1I1, RUNDC3B, DLGAP3, C11orf87, LGI1, PTX3, ABCC8, SV2B, GABBR2, MYT1L, RTN4RL1, ABCC3, FKBP10, JAKMIP1, SERPINI1, ERC2, CHGA, ZCCHC12, TESPA1, KCTD16, KIAA0319, SVOP, RTN4RL2, CALB1, PLP2, DACH2, HS3ST2, TAFA1, NEUROD6, SHOX2, RGS7, ANXA2, PLAU, SAMD12, PTPN5, CA11, TNC, KIAA0513, SYNGR3, CALN1, HMCN1, NALF1, FCGBP, CDH18, NID1, EMILIN1, SERPINE1, ZMAT4, PPP1R1A, TGFB1I1, IGFBP2, PLK2, LY6H, TAGLN3, CALY, AEBP1, MAP7D2, GALNT17, CPVL, DRD1, VIP, KCNJ3, WNT10B, GRM2, ITPKA, PAK5, YJEFN3, PDPN, CYFIP2, CNTN3, ACTL6B, HOXA5, AK5, CRH, HOXA10, ANGPT2, PCOLCE, C3orf80, PNMA6A, ANKRD34A, HPCAL4, PRKCG, GABRG2, FNDC9, STYK1, SELE, ALDH16A1, RIMS2, VSTM2L, PDYN, CDKN2C, SGIP1, SERPINH1, ATP2B2, SYN1, PPP4R4, SYN2, MAST1, CACNA1B, ENTREP2, SLC4A2, CLIC1, DLGAP2, S100A6, TIMP1, RXFP1, RAB3GAP2, CACNA2D1, PSMB8, PITPNM3, RAB3C, C7orf57, GPX8, IQSEC3, PACSIN1, F2R, FZD7, ELAVL2, GRIN3A, TCIM, SYP, SCN2A, TUBB4A, KCNJ6, OPCML, KCNK1, MRAP2, STXBP6, SMIM43, DLG2, NIBAN1, CELF3, SLITRK5, SHISA7, NGEF, YPEL4, NEFM, CDCA7L, NRSN1, PAK1, LINGO2, EPCAM, ZIC1, SH3GL2, KCNH3, SSTR1, NTSR2, PTPN20, PCLO, UNC13C, ICAM5, HMGCLL1, RIMS1, CDK5R2, HTR2C, TGFBI, AMPH, SLC60A1, AKAP5, GRM3, KIF21B, OGDHL, PRKCB, HSPA12A, EGFR, GPR22, NRGN, SHANK2, RAP1GAP2, PDE2A, ARPP21, SPOCD1, SHISAL1, NWD2, FEZF2, ELN, NCDN, CPEB3, POSTN, RGS7BP, CLEC4G, JPH3, STX1B, NEGR1, CELF5, CCDC110, BEX5, L1CAM, CAMSAP3, CBLN4, RERGL, BEX2, COL1A1, CYP46A1, OLFM1, CELF4, GRIN1, ATP8A2, CPLX1, WFDC1, CNTN4, TMEM130, PCP4L1, TMEM132D, RAPGEF4, RCAN2, CLSTN2, CDH13, CDKL2, TRHDE, CD151, SYT16, MTHFD2, ARHGDIG, PLCXD3, GABRA1, RGS4, REPS2, CRHBP, GABRA5, GABRB2, KRT222, IRX3, CACNG3, TSPYL5, RBP4, FSTL5, RAB11FIP4, PDZD4, TTC9B, CPNE6, GRM1, HOXA7, OLFM3, VSNL1, NAPB, KCNJ4, THEMIS, WSCD2, EIF4EBP1, NUAK1, CDK5R1, COL3A1, NSG2, MAK, GABRA2, PNMA8B, NPTXR, CEBPD, SMPX, EPOP, SRCIN1, SERPINA3, CAMKV, UBE2QL1, CHGB, ELOVL4, B3GALT2, TUNAR, NPY1R, EXTL1, EFNA3, ATP2B3, LRFN2, RAB3A, LRRC7, TNFRSF12A, BRINP1, PPFIA2, BCL2L12, RELN, ANO3, CDK4, LRTM2, FUT9, WIF1, HSPB3, EEF1A2, FRRS1L, KCNAB1, HOXA1, CABP1, DDN, ZFR2, CNGA3, RGS1, SLC17A7, PROS1, PDE1A, CRISPLD1, VIPR1, GOT1, SLC17A6, ADAMTS19, DUSP2, NMB, TENM2, GLT1D1, CCK, IL7, PTPRR, SLC7A10, MAGEE1, MATK, ATL1, STMN2, GBP1, SCN3B, CCDC85A, ANK3, PCDHGA8, SPOCK1, CACNA2D3, CUX2, DOK6, ZNF365, RYR2, TENT5A, PSD, RUNDC3A, NAV3, WEE1, CREG2, FRMPD4, CYP4X1, EPHB6, SLC6A17, PPM1H, CDH9, CHI3L1, KCNQ5, RASAL1, SNCB, CD44, ELFN2, NECAB1, SCN2B, NEFH, UHRF1, GPR17, STUM, KCNK12, TMEM71, SYNPR, NRG3, PLA2G2A, SLC12A5, RASGEF1A, ETNPPL, IGFBP3, SYT5, TIMP4, ZNF385B, SRRM4, CNTNAP2, CAMK2A, GABRG1, RIMS3, DMTN, VMP1, RTBDN, SLC24A2, MAST3, SLC6A15, SST, TNNT1, FGF13, KCTD4, ASIC2, COL4A2, HLF, GNAL, CA3, RTN4R, SNAP91, KCNV1, SERTM1, FOXD1, EN1, SNCG, RTN1, PPP1R1B
